Source: Rummagene, which extracts columns of genes from supplementary tables. Genes are given as human symbols even where the study used another organism, and not in the table's order.

Genes (7): BAX BCL2 DDIT3 ERN1 HSP90B1 HSPA5 XBP1
Column: vetsci-12-00130.nxml-Table_1-Name

Genes (7): ATF6 BAX BCL2 ERN1 HSP90B1 HSPA5 XBP1
Column: vetsci-12-00130.nxml-Table_2-Antibody_Name

Paper: PMC11860441
